Paper: PMC4286492
Source: Rummagene, which extracts columns of genes from supplementary tables. Genes are given as human symbols even where the study used another organism, and not in the table's order.

Column: nihms-635672.nxml--Sorted_by_P-value
Caption: ranked by the smallest p-value or the largest log2 fold change were presented in **Table 3**  Top 20 differentially expressed genes sorted by P-value or Log2 fold changesGene SymbolDEFA1BALAS2DEFA3LCN2IGJLYZDEFA4DEFA1OLFM4ELANECEACAM6PID1TNFRSF17CEACAM8TXNDC5RPS23GLDCRPL12P6CTSGKIAA0101SLPIIL1BCASP5TREML3KIR2DL3KIR2DL4NAIPCCR1DSC2NRG1KLRC1THBDMPLC17orf97PROS1EMR2KIR3DL1KIR2DS5KIR2DL1KIR3DL3
Genes (31): ABCA2, ALAS2, ANKRD20A1, ANKRD37, BRCC3, BRD10, C17orf67, CCDC170, CEP68, CLK2, DACT1, FAAH, FGF18, GSTM2, GTF3C1, HSD17B12, ITIH4, KIR2DL4, KIR3DL1, KLHL5, LIMD2, MRPL45, NCAM1, NRG1, PID1, PLEKHJ1, SLC7A6OS, SNX1, SYTL3, WASHC1, ZCCHC14

Column: nihms-635672.nxml--Unnamed_3
Genes (27): ADGRE2, ALAS2, CASP5, CCR1, DSC2, GLDC, IL1B, JCHAIN, KIR2DL1, KIR2DL3, KIR2DL4, KIR2DS5, KIR3DL1, KIR3DL3, KLRC1, LIAT1, MPL, NAIP, NRG1, PCLAF, PID1, PROS1, RPS23, SLPI, THBD, TNFRSF17, TXNDC5
